Source: Rummagene, which extracts columns of genes from supplementary tables. Genes are given as human symbols even where the study used another organism, and not in the table's order.

Genes (10): C6, SUPT20H, C3, C4A, C9, C7, C12orf57, C5, PLAC8, C2
Column: main.nxml--Compounds
Caption: GRA is applied to analyze the association degree between multiple variables. As shown in **Table 2**  Correlations and grades of the GRA of chrysanthemums on anti-goutC1C2C3C4C5C6C7C8C9C10C11C12C13C14C15C16

Paper: PMC10739853
